Gene lists read by software from the paper's tables and supplementary files (Rummagene). Names were converted to human gene symbols, whatever the organism studied; row order is not kept.

Genes (7): C2, C3, C4A, C5, C6, C7, C9
Column: Beilstein_J_Org_Chem-20-59-s001.pdf-4-Atom

Genes (11): C12orf57, C2, C3, C4A, C5, C6, C7, C9, H1-2, H1-5, PLAC8
Column: Beilstein_J_Org_Chem-20-59-s001.pdf-12-Atom

Genes (12): BBS9, C12orf57, C2, C3, C4A, C5, C6, C7, C9, PLAC8, POLR3G, TBL1XR1
Column: Beilstein_J_Org_Chem-20-59-s001.pdf-18-Atom

Paper: PMC10804541
